Paper: PMC9149366
Gene lists read by software from the paper's tables and supplementary files (Rummagene). Names were converted to human gene symbols, whatever the organism studied; row order is not kept.

Column: Table1.XLSX-I54-Gene
Caption: Click here for additional data file
Genes (5): GUCY2D, MYH9, CLRN1, OTOGL, GUCA1B

Column: Table1.XLSX-I53-Gene
Caption: Click here for additional data file
Genes (5): CCDC50, PCDH15, GPR179, CACNA1F, GUCY2D

Column: Table1.XLSX-I42-Gene
Caption: Click here for additional data file
Genes (5): WHRN, IMPG2, CYP4V2, HGSNAT, CDH23

Column: Table1.XLSX-I16-Gene_Name
Caption: Click here for additional data file
Genes (6): UBXN11, HLA-DRB1, CD177, CLRN1, GRIFIN, MUC4
